Paper: PMC4064326 (part 3 of 3)
Gene lists read by software from the paper's tables and supplementary files (Rummagene). Names were converted to human gene symbols, whatever the organism studied; row order is not kept.

Column: srep05371-s1.pdf-14-Unnamed_2
Caption: Supplementary InformationSupplementary Figure legends_Figures_Tables
Genes (85): PFDN4, RALGAPA2, ADIG, PDYN, MCM8, MMP9, PRNP, SLC32A1, TNR, DISC1, FASTKD5, PAK5, ZNF343, GNPAT, PCMTD2, EDEM2, CSE1L, TOP1, MYBL2, CBLN4, RBM34, PCSK2, RBM38, SLC52A3, SCAND1, SNRPB, SNAP25, PIGC, TP53INP2, SPEF1, TOR1AIP2, NRSN2, IFT52, MAVS, SMYD3, FASLG, MKKS, MGST3, CACYBP, CENPL, SLC23A1, GNRH2, ZNF692, RXRG, XCL1, SERPINC1, CCSAP, ADSS2, GID8, RAB22A, CST11, IDH3B, METTL18, PET117, NXT1, MAEL, DDRGK1, ACBD6, NLRP3, ATP5F1E, SLC19A2, THBD, GALNT2, LAMP5, STAU1, RPRD1B, ZFP64, SH3BP5L, LSM14B, FMO2, NUF2, STX16, COP1, CSNK2A1, APMAP, UCK2, KIF3B, SFT2D2, CD247, ABHD12, DLGAP4, DEFB129, ZHX3, LGALS8, NTPCR

Column: srep05371-s1.pdf-14-Unnamed_3
Caption: Supplementary InformationSupplementary Figure legends_Figures_Tables
Genes (84): THAP2, KLRF1, WBP11, SELENOM, CTDSP2, ADAMTS20, FBXL14, SSPN, ZBED4, CDPF1, CD9, CNOT2, CAND1, HEBP1, NELL2, NAB2, MGP, GNAZ, USP15, STAT6, DRC2, GUCD1, ETFRF1, REP15, PHC1, PCED1B, TST, DUSP18, TOM1, STAT2, PARP11, LMO3, CRYBA4, PITPNB, RASSF8, NUP50, KRAS, YWHAH, MED21, IFNG, OR10P1, CERK, PHETA2, IL23A, WIF1, CACNB3, SLC6A12, HSD17B6, HOXC4, LRTM2, NUP107, CYP27B1, ATF1, DYRK2, YAF2, DENND6B, ADM2, RERG, MRPS35, SLCO1A2, COX14, PPARA, RTL6, FKBP4, OS9, PTHLH, CD63, CSNK1E, STK38L, GXYLT1, GAL3ST1, ETV6, MLF2, CREBL2, OLR1, AGAP2, EPS8, LARGE1, ATXN10, DNAL4, SLC35E3, TIMP3, MIEF1, BORCS5

Column: srep05371-s1.pdf-14-Unnamed_4
Caption: Supplementary InformationSupplementary Figure legends_Figures_Tables
Genes (87): DYNC1I2, NUP35, SESTD1, TESC, VEZT, IGF1, HYCC2, PTPN11, HOXD12, PRDM4, ORMDL1, ISCU, RUVBL1, DUSP19, NDUFA12, SF3B1, NABP1, ALKBH2, ZNF664, METAP2, CRADD, RPN1, GALNT4, OLA1, ATP5MC3, GARIN6, BRAP, GPD2, CRY1, MBD5, LSM3, RPRM, TANK, RND3, ASNSD1, MRPS25, SDS, CACNB4, NR4A2, NOP58, ZC3H15, CFAP73, CHST11, BTG1, PKP4, FAM222A, RNF10, PRKAB1, ITGAV, ABCB9, DRAM1, CDK17, B3GALT1, STAT1, TPRA1, SPPL3, PLXNC1, QTMAN, PPP1CC, TCP11L2, PHOSPHO2, POC1B, MTX2, PIWIL1, MED13L, RNF34, ITGA6, SPATS2L, DLX1, DUSP6, MSTN, PPTC7, ELK3, RILPL2, CERS6, GTF3C3, ARHGAP15, PRKRA, PDE1A, TYW5, BBS5, GP9, NOC4L, ACVR1C, HCAR1, PLCL1, OAS1

Column: srep05371-s1.pdf-14-Unnamed_5
Caption: Supplementary InformationSupplementary Figure legends_Figures_Tables
Genes (82): TRAF1, KIAA1958, STOM, NTMT1, ZBTB26, SCN3B, DPAGT1, ELMOD1, DDI1, FXYD6, PLAA, ARCN1, THY1, HSPB2, TMEM45B, FRRS1L, ESAM, UGCG, AIF1L, MED27, TAL2, REXO2, CCIN, BIRC2, GTF3C4, HDHD3, EXOSC3, CRAT, VAV2, ZNF189, DNAJC25, KLF4, PTS, MSANTD4, TBCEL, BARX2, GLIPR2, MOB3B, HACD4, PSMB7, FANCG, RUSC2, USP2, KLHL9, LHX2, URM1, ZMYND19, RAB14, ZBTB16, ELAVL2, ALG2, AASDHPPT, RAD23B, SH3GLB2, POLE3, RBM18, UBASH3B, OR4D5, SCN2B, BRD3, INPP5E, TMEM215, NTNG2, AQP3, TEX12, BACE1, TNFSF8, ST3GAL4, TLR4, CAAP1, HSDL2, PALM2AKAP2, NACC2, ZBTB5, SURF4, TRIM32, SMU1, TUSC1, GALNT12, LRRC8A, STRBP, PPP3R2

Column: srep05371-s1.pdf-14-Unnamed_6
Caption: Supplementary InformationSupplementary Figure legends_Figures_Tables
Genes (86): HLF, CENPP, RORB, COX10, SLC71A2, HOXB8, ZSWIM7, NAIF1, SMG8, ZNG1A, SHC3, KCTD11, RPL23, FLCN, CRYBA1, HS3ST3A1, ATP5MC1, AKAP1, FBP1, AATF, ATPAF2, PTAR1, TMEM220, AUH, CDK5R1, TMEM107, CKS2, XAF1, LASP1, PPM1D, PPP1R1B, ALKBH5, NINJ1, CA10, SLC25A11, NFE2L1, NUFIP2, NFIL3, DHRS7B, PTRH2, TMEM100, LYRM9, BICD2, NLE1, EEIG1, ASIC2, NMRK1, GRAP, GKAP1, SRSF1, APPBP2, SLC1A1, TMIGD1, GNA14, CDK20, TOM1L1, SCPEP1, NXPH3, RPAIN, OMG, MRPS23, INPP5K, CYB5D2, SPOP, WSCD1, FAM222B, PMP22, TLE1, NME1, DHRS11, GADD45G, IGFBP4, TNFSF12, DAPK1, SYK, PSMB6, RASL10B, MFSD6L, MED11, MMD, NOG, CCR7, CORO6, RCVRN, RCL1, CASC3

Column: srep05371-s1.pdf-14-Unnamed_7
Caption: Supplementary InformationSupplementary Figure legends_Figures_Tables
Genes (88): AQP4, RFXAP, TNRC6C, GTF2F2, KCNJ2, KLHL1, LCP1, RGCC, CRHR1, ESD, SLITRK5, PSMD12, CDC42EP4, GALNT1, CYB561, EZH1, F10, RAB31, KLF12, SIRT7, SMCHD1, SLC15A1, ZMYM2, MC5R, DDX5, MAB21L1, STOML3, METTL2A, RBBP8, BECN1, ACOX1, MAP2K6, NPTX1, RAP2A, SOCS3, JPT1, ZNF24, F7, KATNAL1, EXOSC8, MRPS7, NHERF1, CDC16, ANKRD10, SOX9, RB1, CDR2L, HEXIM2, FN3KRP, RAB37, TBC1D4, ELF1, SS18, NOL4, SHISA2, TPGS2, KCTD12, TEX19, NAPG, ALOX5AP, RPRD1A, ARL11, MED4, MTMR6, COG1, ATP5F1A, CHMP1B, TYMS, LDLRAD4, RXFP2, LPAR6, LHFPL6, SLITRK1, ZBTB14, LACC1, MAPRE2, UCHL3, UBL3, TBC1D16, NDUFV2, TMEM94, CRYL1, PRKCA, FTSJ3, RFC3, SEC14L1, POMP, ALG11

Column: srep05371-s1.pdf-14-Unnamed_8
Caption: Supplementary InformationSupplementary Figure legends_Figures_Tables
Genes (88): SLC25A23, KDM4B, ACP5, DYRK1B, NDUFB7, SUGP1, RPS9, RAB11B, ACTL9, SNRPD2, SUPT5H, ABHD17A, PPAN, COX6B2, KDSR, UBL5, UBE2S, ZNF581, IZUMO2, PIK3R2, PRPF31, POLR2I, USE1, UQCR11, NLRP11, ZNF175, SLC39A3, EGLN2, WDR83OS, FAM187B, MED29, GEMIN7, PDCD5, P2RY11, AP2S1, HCST, MCOLN1, TIMM21, PMAIP1, GARRE1, MRPL34, ICAM3, LRRC4B, GPX4, MIA, NETO1, CALR, ABHD8, PAFAH1B3, KCTD15, INSL3, PPP5C, OR1M1, EMP3, PLD3, TIPE1, CD209, TNPO2, CRB3, TMX3, GAMT, NLRP7, STX10, JUNB, CIRBP, AKAP8L, RPL13A, CYP2B6, CD226, EEF2, ZNF507, GSK3A, DOK6, SIGLECL1, OPA3, AP1M1, ZNF428, B9D2, ZNF177, SLC35E1, S1PR4, CYTH2, LMAN1, SERPINB10, OR7D4, TXNL1, ATP5F1D, RNF126

Column: srep05371-s1.pdf-14-Unnamed_9
Caption: Supplementary InformationSupplementary Figure legends_Figures_Tables
Genes (87): CGGBP1, NXPE3, RPL29, RBM15B, PRICKLE2, EAF2, EDEM1, IFT57, CD200, UBA3, ARL6, CAMKV, SLMAP, B4GALT4, ADPRH, SYNPR, MOBP, WNT7A, SLC41A3, HDAC11, ZBTB45, CHMP2B, TUSC2, CAMP, ZNF501, ROPN1B, MITF, FSTL1, KLHL24, PROS1, PIK3CA, CHCHD6, TMA7, SEC22A, ALDH1L1, SELENOK, GNAI2, CHDH, CD47, BHLHE40, OXSR1, ABHD14B, TMEM45A, ENTPD3, VGLL4, TBCCD1, SLC25A26, ABHD10, CHMP2A, SEC13, ITGB5, SEC22C, MYD88, CMSS1, NFYB, IGSF11, EBLN2, POU1F1, PSMD6, TAFA1, FOXP1, WDR82, SLC6A11, CSTA, TMEM42, QTRT2, TMEM39A, HACD2, RABL3, TMEM115, CHST13, ATG7, SACM1L, ALCAM, ATP6V1A, RIOX2, ZSCAN1, CTNNB1, FHIT, ABHD5, LRRN1, CCR5, CYB561D2, GPR15, SOX2, PDE12, FAM107A

Column: srep05371-s1.pdf-15-Unnamed_0
Caption: Supplementary InformationSupplementary Figure legends_Figures_Tables
Genes (85): METTL6, CEP19, GNG13, KCNH8, PYDC2, METTL22, IQCK, CRTAP, PCCB, MCRIP2, NMRAL1, LRRC3B, MRAS, NKIRAS1, CHST2, PPP2R3A, SLC7A14, NCK1, TRAF7, P2RY12, IL1RAP, BOLA2, CMC1, TIGD7, COX6A2, THUMPD1, MB21D2, ITPRIPL2, ZNF326, CARHSP1, MLF1, ZBTB38, FAM43A, STUB1, EIF5A2, SELENOT, IL12A, PLSCR4, SIAH2, COMMD2, MSL2, CREBBP, TBC1D5, TOP2B, RAB6B, PPP4C, KCNAB1, DEXI, RRN3, PDIA2, TMC7, AZI2, GDPD3, PRKCB, ATP2C1, CLDN1, RTP4, SMC4, ORC6, P2RY1, UBFD1, PRM1, DLG1, SLC35G2, ZNF174, SERPINI1, ACAP2, TMEM108, ST6GAL1, ORAI3, FGF12, MME, RAP2B, OXNAD1, CIAO3, PLSCR1, CBLN1, ZNF688, BCL6, PHKB, CLDN11, ZNF263, SIAH1, LXN, CACNG3

Column: srep05371-s1.pdf-15-Unnamed_1
Caption: Supplementary InformationSupplementary Figure legends_Figures_Tables
Genes (83): NPSR1, DBNDD1, DYRK1A, TRAPPC10, GABPA, PWP2, VAC14, SETD4, LCA5L, SFRP4, ZFAND2A, NAE1, NUDT1, CDCA7L, GTF2IRD1, HECW1, ZSCAN25, PRMT2, MVD, CCL24, CLDN4, KIAA0513, PLA2G15, PSMB10, ZBED8L, DYNLRB2, ZKSCAN1, PSKH1, ADAMTS1, RSPH1, BTG3, SOD1, GABARAPL2, NPY, NPVF, VSTM2A, CHN2, EMC8, CUX1, SNX10, DNAJC30, LSM5, BLVRA, CASTOR2, ZDHHC4, PHKG1, MX2, NOB1, IGFBP3, TRAPPC2L, WWP2, FA2H, USP16, SLC38A7, HSDL1, RUNX1, CDH11, HNRNPA2B1, C2CD2, LANCL2, MRM2, VPS26C, COX19, BACH1, RP9, CTRB1, CLDN14, ATP5PO, SMURF1, RAPGEF5, CMTR2, CDH8, ZNF319, CKLF, SKAP2, ELMO1, GRIK1, ORAI2, CDH13, MAP1LC3B, YBEY, GALNT17, ADGRG1

Column: srep05371-s1.pdf-15-Unnamed_2
Caption: Supplementary InformationSupplementary Figure legends_Figures_Tables
Genes (83): CDK6, TMEM60, KRIT1, PRSS37, GMDS, RPP21, EXOC2, DNAJC2, MKLN1, IFRD1, GPR37, GPR85, RHEB, FAM50B, CNPY1, TAC1, TRIM24, H1-6, CAPZA2, DYNC1I1, CLDN12, ACTR3B, GFOD1, DUSP22, RNF133, DNAJB9, TAS2R40, CD36, PHACTR1, TCAF2, PNPLA8, CDK5, H1-3, ST7, CEP41, FAM3C, UBE2H, ZNF862, PEX26, PRL, ICA1, ZNF322, TNPO3, GPX6, WASL, CAP2, MDC1, NRN1, TMEM106B, NUP153, GPX5, MIOS, MOG, SRPK2, RAB19, KCND2, PTN, NDUFA5, GIMAP2, SLC35B3, CD83, GRM8, EPHB6, MYLIP, PSMG4, AGK, ORC5, H1-1, FOXP2, GABBR1, ABCB1, ADTRP, SLC35B4, HTR5A, CTTNBP2, H1-5, COL1A2, ACOT13, PIK3CG, ASZ1, GIMAP4, GCC1, NRM

Column: srep05371-s1.pdf-15-Unnamed_3
Caption: Supplementary InformationSupplementary Figure legends_Figures_Tables
Genes (86): CNR1, GTPBP2, GLO1, FUT9, HEY2, FAM162B, KLHL32, KCNK17, POPDC3, FIG4, FAXC, PRSS35, MMUT, GTF2H5, CNKSR3, NUS1, LCA5, ADGB, PREP, TCF21, SYNCRIP, CDC40, PTCRA, VTA1, ABRACL, TRAF3IP2, SLC29A1, GCLC, GLIPR1, MRPS18A, PI16, DEFB114, LMBRD1, LYRM2, SLC35F1, MOXD1, UBE2E3, SACK1B, ELOVL4, NT5DC1, RPF2, STX11, SNX14, SLC16A10, GJA1, CCDC167, TRAM2, RWDD1, SOBP, TFEB, ZBTB2, SUPT3H, IPCEF1, FBXO9, TFB1M, KCNQ5, COL10A1, PRIM2, HEBP2, TAB2, NUDT3, SEC63, TNFAIP3, IFNGR1, GSTA4, MCHR2, ANKRD6, RHAG, SLC17A5, ASF1A, CYB5R4, MYCT1, PLAGL1, PNRC1, METTL24, IRAK1BP1, AIG1, ENPP4, TPBG, RPL10A, FBXL4, LRRC1, QRSL1, CLVS2, BEND6, RAB32

Column: srep05371-s1.pdf-15-Unnamed_4
Caption: Supplementary InformationSupplementary Figure legends_Figures_Tables
Genes (85): FAM110B, UBE2W, BAALC, PNOC, RDH10, GGH, NUDT18, PDE7A, TPD52, PTDSS1, FGFR1, CLN8, ANKRD46, ADRA1A, ZNF704, TAF2, DERL1, TRIM35, STK3, SLC25A32, FBXO32, RAB2A, DUSP26, PABPC1, SDR16C5, PEBP4, CCDC25, TOX, MAK16, TM2D2, PKIA, FKBP10, IKBKB, SETD3, GTF2E2, SNX20, NKX3-1, SFRP1, BPNT2, KIN, LRRC14, CCAR2, PTP4A3, ALKAL1, TRIQK, UBE2V2, RB1CC1, DIO3, CA8, SDC2, PLEKHF2, KLF10, VRK1, CLXN, ZNF250, BNIP3L, LYNX1, UBXN2B, HSP90AA1, SLC20A2, GNRH1, CHRAC1, MYC, CYP7A1, ANGPT1, NCALD, IL2RA, EXT1, NPBWR1, IL7, RNF139, PMP2, PCMTD1, CSGALNACT1, GLRX5, CLVS1, CHMP4C, REEP4, EMC2, TP53INP1, RNF122, ZNF7, GOLGA7, PRKCQ, DICER1

Column: srep05371-s1.pdf-15-Unnamed_5
Caption: Supplementary InformationSupplementary Figure legends_Figures_Tables
Genes (83): ACADSB, PTEN, ZNF365, GRID1, XPNPEP1, ANAPC16, PDCD4, BMPR1A, CUL2, TNKS2, KCNMA1, INSYN2A, SGMS1, PIK3AP1, MXI1, RGS10, MGMT, HNRNPF, GEMIN8, CSTF2T, CDK1, NRBF2, GAD2, VSTM4, ITGB8, UBTD1, LRRC20, CHCHD1, CCNY, GOLGA7B, PPIF, ZNF32, AP1S2, HELLS, MACROH2A2, PPP1R3C, LBX1, NDUFB8, AFAP1L2, FAS, GLRA2, UBE2D1, ACTR1A, EMX2, SRGN, COMMD3, TLR7, RBBP7, ELOVL3, MTG1, DRGX, HERC4, ARL5B, CCDC172, STAMBPL1, PNPLA4, SCML1, SMAD2, PLPP4, RPS24, DNTT, CXCL12, SFXN2, TMEM254, AVPI1, TSPAN15, WDR11, ADO, SHOC2, RHOBTB1, SCML2, GPAM, LGI1, STN1, NRP1, PRKX, GPR26, CYP26A1, DNAJC1, FAM53B, BUB3, ASB11, VDAC2

Column: srep05371-s1.pdf-15-Unnamed_6
Caption: Supplementary InformationSupplementary Figure legends_Figures_Tables
Genes (86): RBMX2, DUSP9, ATG4A, NDP, FOXP3, PRRG1, MAGEB10, G6PD, RAB33A, ARMCX3, TENT5D, KRABD4, TIMP1, ITM2A, TMEM31, VCF2, CHRDL1, PCDH19, TSPAN7, PLP1, SNX12, NXT2, NONO, WDR44, ZCCHC12, MORC4, DYNLT3, POU3F4, PLP2, SOX3, MID1IP1, CXCR3, CITED1, GPC4, FTHL17, LAMP2, PHKA1, RTL9, TMEM185A, OCRL, H2AB3, L1CAM, FATE1, BRS3, F9, HNRNPH2, SH2D1A, FUNDC1, ATP6AP2, SLC6A8, STK26, MTM1, FAM199X, NLRP8, DLG3, CASK, MAGEH1, OPHN1, RGN, SASH3, CD99L2, AR, SH3BGRL, MECP2, OTUD6A, PGRMC1, RRAGB, ARMCX5, LHFPL1, DCAF8L2, PIM2, FGF16, TSC22D3, NR0B1, P2RY10, NSDHL, HSD17B10, TBC1D25, TMEM47, RPGRIP1L, EFNB1, CCDC160, CHST7, ARMCX2, PLAC1, CD40LG

Column: srep05371-s1.pdf-15-Unnamed_7
Caption: Supplementary InformationSupplementary Figure legends_Figures_Tables
Genes (87): ZDHHC17, PRDX4, LECT2, SOD2, ZNF671, CEP57L1, TLR2, GLCE, GNAO1, MGAT4A, SESN3, SLC6A2, ICOS, PCYT1B, ZNF304, MATR3, FBLN5, TMEM196, UNC79, RGL1, VAMP7, JAK2, HCRT, CMC4, KCNMB2, NR2E1, SERPINA5, CREB1, ACTR1B, TNIK, CRYGC, NEO1, TNFSF10, CER1, MT3, SEMA7A, NLGN1, OSTM1, MAPK4, FKBPL, SLC39A7, BZW2, LSM2, RAB39B, RING1, SMAD4, PPP1R12A, RPAP2, SAT1, MINDY3, RS1, NPY2R, RNASEL, JRKL, SPOCK1, CCDC3, KLHL22, SDF2L1, CNP, DR1, TAPBP, SENP8, MTMR2, MND1, UBE2B, GLRB, AGR2, C1QL3, KLHL15, NRDE2, MTCP1, SEMA4C, DIPK1A, EIF1AX, SKP1, FERD3L, SMPD2, DNAJC7, ACBD7, PDCD1LG2, CSK, LRAT, OSBPL8, STX6, COMT, USP6NL, PRPF18

Column: srep05371-s1.pdf-16-Unnamed_0
Caption: Supplementary InformationSupplementary Figure legends_Figures_Tables
Genes (21): PRKACB, SH2D5, HAX1, FCGR2A, ARF1, RIT1, UAP1, TMED5, LMNA, SF3B4, ZCRB1, RHOU, FCGR2B, SSU72, TRMT1L, RNF187, LMO4, BEND5, BOLA1, GPHRB, MTARC2

Column: srep05371-s1.pdf-16-Unnamed_1
Caption: Supplementary InformationSupplementary Figure legends_Figures_Tables
Genes (22): ARHGEF6, DHPS, CYP4F12, NDC80, CDH7, MRPL10, VMP1, KRTAP4-1, MRPL57, STX8, CXXC1, OCEL1, GNG7, TMEM106A, HNF1B, CYP4F22, LRP3, CCL11, GOSR1, CCL4L1, OR5L1, SOX21

Column: srep05371-s1.pdf-16-Unnamed_2
Caption: Supplementary InformationSupplementary Figure legends_Figures_Tables
Genes (20): ELOVL6, CAMLG, CSNK1A1, HNRNPD, TMEM165, MRPS18C, DTWD2, EXOC3, GUCY1B1, SAR1B, FGFR1OP2, FBXO8, ENC1, TAF11, PPID, CCDC69, TRAM1L1, ELOVL7, DCTN4, SUMO2

Column: srep05371-s1.pdf-16-Unnamed_3
Caption: Supplementary InformationSupplementary Figure legends_Figures_Tables
Genes (23): SLC25A3, CRYBB2, RABL2B, RPLP0, DDT, OR6C4, PIANP, PRKAG1, TAS2R13, MAPKAPK5, NPPC, PYM1, EEF1B2, CSRNP3, TAS2R46, TMCC1, SLC4A8, MAP3K12, SNRPD3, PREB, CNPPD1, CETN2, TBK1

Column: srep05371-s1.pdf-16-Unnamed_4
Caption: Supplementary InformationSupplementary Figure legends_Figures_Tables
Genes (19): LCMT1, DECR2, NDUFB5, RPP14, SUCLG2, GK5, TEX264, EMP2, NAA50, FAIM, TREML1, SATB1, GTF2E1, FAHD1, TMEM114, RPSA, IL20RB, SCHIP1, PDCD10

Column: srep05371-s1.pdf-16-Unnamed_5
Caption: Supplementary InformationSupplementary Figure legends_Figures_Tables
Genes (20): FAM20C, STARD3NL, TUBB, IFT22, ACTB, GGCT, RINT1, NUP42, FGL2, BET1, ACHE, MRPS17, H2BC9, PLSCR3, CALU, CHCHD2, GNL1, PDAP1, TAS2R16, EZH2

Column: srep05371-s1.pdf-16-Unnamed_6
Caption: Supplementary InformationSupplementary Figure legends_Figures_Tables
Genes (20): APOBEC3A, MAGEB1, POLL, TMSB4X, PAPSS2, ECD, CCAR1, SERPINB6, MRPL41, XAGE5, NKX6-2, FRA10AC1, GPR34, CH25H, COX7A2L, LYAR, CYP2E1, BCCIP, MRPS16, DDX50

Column: srep05371-s1.pdf-16-Unnamed_7
Caption: Supplementary InformationSupplementary Figure legends_Figures_Tables
Genes (20): NSFL1C, DNAAF10, OGDHL, JAML, CCSER2, RANBP6, OGN, AFTPH, RPL12, SYNDIG1, HSPA5, TRMT6, TM9SF4, RBM12, SUPT7L, ZNF22, CDC37L1, VSTM2L, HSPA8, ZNF280B

Column: srep05371-s1.pdf-16-Unnamed_8
Caption: Supplementary InformationSupplementary Figure legends_Figures_Tables
Genes (20): BAX, FOXA3, PSMD7, RPL7L1, SURF6, CDC50A, NAPA, IRGQ, RABAC1, LIN7B, PEX3, LPAR1, MRAP2, MICB, HNRNPL, CBFB, TRMT10B, TXN, OPRM1, ADAT1

Column: srep05371-s1.pdf-16-Unnamed_9
Caption: Supplementary InformationSupplementary Figure legends_Figures_Tables
Genes (22): MAT2B, ATP6V0E1, FOXC2, CPSF1, CHP1, POLE4, ARL10, TIA1, TIMCC, THG1L, CDC123, CACNB2, HUWE1, MPHOSPH6, CCND3, H2BW1, ATP5PF, SPRED1, STAMBP, B4GALT7, NUDT7, THOC2

Column: srep05371-s1.pdf-17-Unnamed_0
Caption: Supplementary InformationSupplementary Figure legends_Figures_Tables
Genes (38): THBS3, EFHD2, HMX1, TMEM248, YAE1, TRMT13, NUDCD3, SEC22B, NOTCH2, JUN, RGS5, PTPN22, TAX1BP1, TPST1, SMAP2, BRI3, ZNHIT6, RGS2, PHF13, GRB10, DFFA, PCGF3, VWA1, VKORC1L1, LYPLAL1, TXNIP, NEK7, NEGR1, CDC7, CNN3, TLR5, TPRG1L, PSMA2, ILF2, CSRP1, TRIM63, FOXJ3, SP4

Column: srep05371-s1.pdf-17-Unnamed_1
Caption: Supplementary InformationSupplementary Figure legends_Figures_Tables
Genes (38): XPO1, PEX13, CARS1, INSIG2, SERTAD2, ARB2A, RTN4, PPP1CB, SVIP, CFC1, LRRTM2, KCNG3, CSNK1G3, TSPAN18, TRIM36, INPP4A, ANO3, SPR, KCNIP3, ST8SIA4, SLC35C1, RETSAT, TSSK1B, DCP2, RIOK2, ST3GAL5, SLC8A1, RNF103, GRAMD2B, RASGRP3, LRRTM1, MZT2B, MACROD1, IMP4, FAM13B, YIPF4, TRIM44, ACCS

Column: srep05371-s1.pdf-17-Unnamed_2
Caption: Supplementary InformationSupplementary Figure legends_Figures_Tables
Genes (40): CAV3, NFKBIB, ZNF790, PRR19, SCN1B, SMG9, LRRTM3, WDR37, THNSL1, VMAC, CSGALNACT2, CNDP2, SNRK, PVR, PLEKHF1, ARHGAP12, PPP2R1A, CRBN, HACD1, ZNF805, LPAR2, DCLRE1C, GBE1, AKT2, AKR1E2, TXNL4A, ACTN4, COX7A1, SNCG, SPINT2, FCAR, SETD5, LARP4B, SLC66A2, IER2, LYZL4, LSM14A, ZNF345, ARL6IP5, TOMM70

Column: srep05371-s1.pdf-17-Unnamed_3
Caption: Supplementary InformationSupplementary Figure legends_Figures_Tables
Genes (39): TRIM27, STBD1, MED23, SNX3, POLR1D, PSMB1, CENPW, UST, MYO6, IL17F, RNF144B, RHOH, MRFAP1, PACRG, CHIC2, SLC35A1, FLOT1, PLN, NCAPG2, GINM1, RAB28, USP46, FBXO30, NRSN1, GNPDA2, TMEM170B, TBC1D1, GMNN, ADGRL3, KCTD20, HS3ST5, GJA10, ID4, DCUN1D1, OCIAD2, ZDHHC14, CCR6, TBC1D19, GPR78

Column: srep05371-s1.pdf-17-Unnamed_4
Caption: Supplementary InformationSupplementary Figure legends_Figures_Tables
Genes (38): PIAS1, KLHL28, CPSF2, POMT2, GOLGA5, TDP1, GSKIP, CRIP1, SCAMP5, AGPAT5, GTF2A1, CTDSPL2, EMC4, JKAMP, TRMT5, ERO1A, SEC23A, MIDEAS, DCAF4, FDFT1, DPH6, SLCO3A1, CTSB, GNG2, MEF2A, SPAG11B, TRMT61A, FERMT2, STARD5, PDE8A, SV2B, NSMCE3, GABRB3, RHOJ, HEXA, VPS18, HACD3, RAB27A

Column: srep05371-s1.pdf-17-Unnamed_5
Caption: Supplementary InformationSupplementary Figure legends_Figures_Tables
Genes (37): IFNAR1, DHX38, GMPS, CMTM7, EEF2KMT, TGFBR2, SEC62, ZNF200, EIF4A2, BPGM, SDR42E1, IMMP2L, SEMA3C, PHTF2, RAB5A, TUFM, NDFIP1, UBE2E2, CSRNP1, SPTSSB, SOX14, ARL2BP, TM4SF18, UBP1, PAPOLB, CYB5B, GINS3, BFAR, KARS1, HSPA13, PXYLP1, ZC3H7A, CDR2, KDELR2, DPEP1, ST3GAL2, DNAJC19

Column: srep05371-s1.pdf-17-Unnamed_6
Caption: Supplementary InformationSupplementary Figure legends_Figures_Tables
Genes (39): SELENOP, GRIA2, TMEM184C, RETREG1, AGGF1, DROSHA, HOMER1, PPP3CA, INTS12, NOAZFP, ARRDC3, IL6ST, MGST2, DDIT4L, GABRG2, ARFIP1, CCDC127, DAP, BRIX1, PTGER4, TSPAN5, RARS1, HTR1A, FGF10, SNX18, SLC25A31, LHFPL2, RPS23, ANKRD50, MAPK10, MRPL22, DRD1, CBR4, MEF2C, CCNH, PLCXD3, LMBRD2, FRG1, REEP3

Column: srep05371-s1.pdf-17-Unnamed_7
Caption: Supplementary InformationSupplementary Figure legends_Figures_Tables
Genes (39): GPIHBP1, LRP12, PI15, SNAI2, DCAF4L2, TRIB1, NBN, LRRC69, ARFGEF1, FGF17, MED30, TCEA1, RALYL, MTDH, TUSC3, MRPS28, TNKS, GFUS, CA2, NEFL, THAP1, HTRA1, MCM4, CYRIB, GSTO1, FZD3, ZMYND11, ERLIN2, CACUL1, SYBU, ST3GAL1, LEPROTL1, CIBAR1, NT5C2, MRPL13, GINS4, OSR2, UTP23, STMN2

Column: srep05371-s1.pdf-17-Unnamed_8
Caption: Supplementary InformationSupplementary Figure legends_Figures_Tables
Genes (39): GORASP2, TPH2, SART3, CMKLR2, ARL6IP6, CAVIN2, TMBIM6, MTPN, LANCL1, MOB4, GCA, MDM2, SCG2, PXMP2, EIF4B, SLC39A10, NYAP2, MRPS33, RHOB, NAB1, PML, MBL2, RFLNA, ROCK2, STAC3, TFCP2, PSMD1, COL3A1, SPOPL, SLC38A2, TMPO, HSPB8, BMPR2, RFC5, GIT2, MYT1L, AMELX, PPFIA2, SCYL2

Column: srep05371-s1.pdf-17-Unnamed_9
Caption: Supplementary InformationSupplementary Figure legends_Figures_Tables
Genes (39): URAD, DNAJC3, STK24, TOM1L2, PCDH17, TVP23B, NLGN4Y, CYTH1, HTR2A, WSB1, GLOD4, UBAC2, TTR, SNRPN, FBXL3, CHST9, ARGLU1, STARD13, BLTP2, SNRPD1, PYCR1, ST8SIA5, PSPC1, RNF152, B9D1, PCDH9, ZNF287, DRP2, IMPACT, NDN, TLCD2, CD2AP, TEX30, MAP2K3, B4GALT6, PSMG2, HSD17B3, SLC7A1, RIT2

Column: srep05371-s1.pdf-21-Unnamed_0
Caption: Supplementary InformationSupplementary Figure legends_Figures_Tables
Genes (29): IFNAR1, CLCA1, SNAPC1, CXCR4, FOXP3, BRCA1, FAM161A, TCEANC2, MME, FCGR2A, MAD2L1, IL23A, SLC31A1, STOML3, GADD45B, TRIM45, FPGT, CDK1, CXCL9, CENPL, TBCCD1, HP, ITGA2, METTL21A, SPATS2L, GNB4, TLR5, WSB1, PROS1

Column: srep05371-s1.pdf-21-Unnamed_1
Caption: Supplementary InformationSupplementary Figure legends_Figures_Tables
Genes (29): DPH6, H1-3, GJC1, OR6X1, LILRA1, OR13A1, SLC25A31, JRKL, SNAI2, CASP4, CRIP1, F10, CD28, RNASE4, MAGEB10, H2BC17, PLG, DTD2, TFDP2, NEK2, PRL, IFT22, SLC16A4, TCAF2, H2BC9, ARL11, EZH2, SYNJ2BP, CCDC42

Column: srep05371-s1.pdf-21-Unnamed_2
Caption: Supplementary InformationSupplementary Figure legends_Figures_Tables
Genes (28): EIF5A2, DCAF8L2, TM4SF19, OTULINL, OR13C8, GPR34, COL3A1, PAPOLB, JCHAIN, TSSK1B, ZNF250, GRAP2, FBXO32, ADAMTS20, CLEC18A, IL20RB, RIT1, LSM5, TLR3, GGPS1, KRTAP4-1, RGS2, DUSP19, ELF5, GINS4, MTAP, LBX1, SACK1C

Column: srep05371-s1.pdf-21-Unnamed_3
Caption: Supplementary InformationSupplementary Figure legends_Figures_Tables
Genes (28): SLC35E1, TFPI, PRIM2, AQP3, EEF1AKMT3, ZNF805, HPGDS, CMKLR2, RBM34, SPP1, CXCR3, CAV3, CCR6, CD2, WDR38, XCL1, NAIF1, GIPC3, SLC30A7, CHMP4C, PHOSPHO2, EDA2R, DPEP1, IFI16, BBS5, FCAR, POPDC1, NDNF

Column: srep05371-s1.pdf-21-Unnamed_4
Caption: Supplementary InformationSupplementary Figure legends_Figures_Tables
Genes (28): TRMT10B, CLTRN, ATF3, ZBTB26, TAS2R46, KRIT1, SNX20, GNRH2, CXCL11, LYRM2, GK2, ODAM, OR14J1, SMC4, ANGPT1, LRRC69, GLYATL3, SDR42E1, OR2A2, DPP4, TMEM45B, FKBP14, IL15, DCAF16, SYNRG, NANP, KCNMB1, SLC19A2

Column: srep05371-s1.pdf-21-Unnamed_5
Caption: Supplementary InformationSupplementary Figure legends_Figures_Tables
Genes (28): LDHAL6B, EDNRA, NAA38, DBR1, LYZ, OLFML3, CLDN14, H2BW1, POU5F1, PRSS37, CTSC, LRAT, IRF3, HNF1B, FNDC8, REN, CLDN1, LAMB2, STAC3, APOBEC3A, PDCD1, TMEM196, TCF19, IL1B, SLC25A21, FCF1, CYP4F12, BARX2

Column: srep05371-s1.pdf-21-Unnamed_6
Caption: Supplementary InformationSupplementary Figure legends_Figures_Tables
Genes (28): PTGFR, LECT2, DCLRE1C, OR10Q1, SNAP23, SSR3, RPL7L1, RAB27A, OR1F1, NKX3-2, KIR3DL2, FCGR2B, DNAJC24, MC5R, COMMD2, PDSS2, CMBL, NPSR1, OR2D3, JUN, PCDHB1, PPP3R2, DUOXA2, MTF1, SERPINC1, INMT, TNFAIP8, TMEM252

Column: srep05371-s1.pdf-21-Unnamed_7
Caption: Supplementary InformationSupplementary Figure legends_Figures_Tables
Genes (28): TAS2R39, PALM2AKAP2, OSM, RPS27L, TAS2R13, ACTL9, HMGB1, ZNF345, ASPM, P3H1, GLYAT, GPR85, DEPDC1B, WDR5B, SERPINH1, KLHL28, PIGW, CDNF, NEUROG2, EYA3, MDM2, GINS3, NR1I2, SCG2, HNMT, ZNF501, UGDH, FMO3

Column: srep05371-s1.pdf-23-Unnamed_0
Caption: Supplementary InformationSupplementary Figure legends_Figures_Tables
Genes (35): LHFPL2, RHOH, SLC16A4, DPY30, DTL, CXCR4, MAGOHB, MLF1, LCORL, IL23A, CCNB1, BRCA1, SOX9, MAD2L1, LYAR, HS3ST3A1, IFI27, TNFAIP6, LRRN1, KLHL27, NFE2L2, LCA5L, IGSF11, HP, CENPL, H2BC11, FPGT, DUSP18, WSCD1, STX8, RP9, ANAPC4, CDK1, H2AC6, ARHGAP15

Column: srep05371-s1.pdf-23-Unnamed_1
Caption: Supplementary InformationSupplementary Figure legends_Figures_Tables
Genes (35): CDH11, MT1E, EWSR1, FAIM, ZNF287, TMEM50B, ITGA2, PROS1, IFT172, TMEM126A, SLC25A24, DUSP10, EIF2AK2, FMO3, ZNG1A, GLT8D1, CCNA2, ITK, RPL27, ZBED4, CLIC4, CRYBA2, CREB1, TYMS, TNFSF8, OIP5, METTL18, MFN1, TWSG1, UNC119B, GBE1, NDC80, SP4, BANF1, MYC

Column: srep05371-s1.pdf-23-Unnamed_2
Caption: Supplementary InformationSupplementary Figure legends_Figures_Tables
Genes (35): ADNP, COMMD6, DPH6, H2BC17, IGFBP3, EGR2, KCTD3, EIF3E, MAGOH, UST, CHCHD2, SUCLG2, PDIA6, GJC1, ZMYM4, SFT2D2, RHOJ, PTRH2, RBBP7, KBTBD2, FGF10, CASP4, H1-3, NREP, DEK, H2BC9, RNF139, GNG11, IRF2, SPRED2, KDELR2, H3C4, CCDC42, NONO, ABITRAM

Column: srep05371-s1.pdf-23-Unnamed_3
Caption: Supplementary InformationSupplementary Figure legends_Figures_Tables
Genes (35): CNKSR3, UBA3, TMEM252, ZDHHC4, TAGLN2, LBR, FBXO22, PPP1R8, FCGR2B, STT3A, COMMD2, ZNF22, FKBP10, USP16, DEPDC1B, CGGBP1, WDR5B, TOP3B, GINS3, RPS13, RNF122, IPO8, CBR4, SCML2, FHL3, TFDP2, LAPTM4A, EZH2, ZNF473, SH3GLB1, CTDSPL2, ARF4, PGAP2, TMPO, EFCAB7

Column: srep05371-s1.pdf-23-Unnamed_5
Caption: Supplementary InformationSupplementary Figure legends_Figures_Tables
Genes (34): EMILIN3, TMSB4X, CHAC2, MRPL53, MAT2A, PSMB9, RFX4, TULP3, TMEM179B, ATP6V0E1, REXO2, GXYLT1, CYP2R1, SNAI2, THAP6, RPF1, GMNN, SEMA5A, NLGN4Y, SLC71A2, PCDHB1, EBLN2, KCNMB1, CCR5, RFTN2, CCL3, SNRNP40, DDR1, SNRPD3, CETN2, LPAR6, USP3, DBR1, IRAK4

Column: srep05371-s1.pdf-23-Unnamed_6
Caption: Supplementary InformationSupplementary Figure legends_Figures_Tables
Genes (34): RFC5, RNASE4, EDA2R, UBE2E3, JAML, CKLF, ITGB5, DRC2, GINS4, LXN, CYP4F12, TP53INP1, GJA1, HBP1, BRINP3, TCF19, GPR75, ZNF790, COL1A2, HPGDS, TIA1, TAL2, SMCHD1, SKA2, ORMDL1, TRIM22, NEK2, NOTCH2, IMPACT, GPR34, TMEM231, HFE, TIMM8B, XPO1

Column: srep05371-s1.pdf-25-Unnamed_0
Caption: Supplementary InformationSupplementary Figure legends_Figures_Tables
Genes (20): CCDC42, HP, CASP4, PROS1, SNAI2, SLC16A4, GJC1, CDK1, H2BC9, FMO3, H1-3, H2BC17, FPGT, IL23A, MAD2L1, TAS2R46, BRCA1, ITGA2, CXCR4, CENPL

Column: srep05371-s1.pdf-25-Unnamed_1
Caption: Supplementary InformationSupplementary Figure legends_Figures_Tables
Genes (19): TAS2R13, DPEP1, DBR1, FCGR2B, EEF1AKMT3, RPS27L, XCL1, PRIM2, TMOD1, TM4SF18, NR1I2, BST2, PDCD1, COMMD2, NDNF, FKBP10, SCML2, EGR2, TFPI

Column: srep05371-s1.pdf-27-Unnamed_0
Caption: Supplementary InformationSupplementary Figure legends_Figures_Tables
Genes (42): USP16, SDR42E1, PRIM2, LYAR, COMMD2, COMMD6, DNAJC24, THAP6, FKBP10, SLC19A2, IL1RAP, RPS27L, SKA2, RIT1, METTL18, HNMT, LPAR6, CMKLR2, SEMA5A, DPH6, ITGA2, CDK6, EEF1AKMT3, GINS4, IRAK4, IFI16, UBTD2, TFDP2, TMOD1, RHOU, SLC16A4, LAMB2, GPR34, DBR1, P2RY1, GJC1, NEK2, H1-3, CENPL, SREK1IP1, TNFSF10, LXN

Column: srep05371-s1.pdf-28-Unnamed_0
Caption: Supplementary InformationSupplementary Figure legends_Figures_Tables
Genes (31): CASP4, CER1, EZH2, CYP4F12, ASPM, CDK1, CXCR4, CXCL9, ANGPT1, BRCA1, CCR5, FCGR2B, CENPM, ACP5, COL1A2, BST2, CXCL11, ARL6IP6, DEPDC1B, DPEP1, CCDC42, DTL, CCL3, CD2, EGR2, CYP4F22, JAML, EBLN2, CLEC18A, COL3A1, EDA2R

Column: srep05371-s1.pdf-28-Unnamed_1
Caption: Supplementary InformationSupplementary Figure legends_Figures_Tables
Genes (24): RFC3, PTGER4, ZDHHC4, WFDC13, TAGLN2, TYMS, SOX21, TMEM89, RNF5, ZNF200, SLC25A24, PSMB9, RNF122, TRIM36, THG1L, TMEM179B, TOP3B, RBBP8, ZNF473, SRSF10, STX10, PPIC, UNC119B, TXNDC17
